Paper: PMC9391397 (part 9 of 10)
Gene lists read by software from the paper's tables and supplementary files (Rummagene). Names were converted to human gene symbols, whatever the organism studied; row order is not kept.

Column: 41536_2022_237_MOESM11_ESM.xlsx-Schwann_cells-gene
Caption: For scRNAseq analysis, we performed enzymatic dissociation of 9**4**  Supplementary data 4
Genes (958): AKT3, TTYH3, UGDH, STAMBPL1, EPS15, RELN, HSD17B10, YBX1, FKBP9, GTSE1, PTP4A2, THUMPD3, MT-CO1, NTM, MPC2, GTF2IRD1, TRIB2, SMC3, CNP, RAB2A, FOXD3, GGA3, TCEA1, COMT, YWHAE, MGAT3, PLEKHA5, ATG4C, CAB39L, SEPTIN8, CD276, SNRPC, UCHL1, ANTXR2, SKIC8, CTNNB1, ADNP, RXRG, NENF, QKI, SNCA, SSR2, CTTNBP2NL, NUCKS1, MRPL23, CSNK1D, HMGB3, SH3D19, DBI, HOOK3, PKLR, DDX23, TSKU, C1orf198, CSAD, RAB11B, ELK3, POC1B, CCT5, NSG1, SNX1, CUEDC2, EP300, EXOSC7, SDF4, TFDP2, MAP7D1, CCT7, TEAD1, LASP1, USP1, PHAX, ID2, MT-ND6, MAP4K4, PRKCA, HPCAL1, PCDHGC3, XYLT1, RPAP1, ANKRD54, ERBB3, CEP170, TMSB4X, GALNT2, FMN1, MSH2, LMO7, ZNF618, NEMP2, PPP2CA, RHEB, CHST8, MDN1, CPSF2, BCL7B, HAUS8, APOBEC2, TSG101, CDK6, DLX1, SAP30, ATP6V1E1, TRPC4AP, EIF4G2, NEBL, NLGN4Y, UGT8, FZD4, ACTR3, NOTCH1, SPRY2, ACAT2, TCERG1, GALNT7, FSTL5, DLX5, HMGB2, COTL1, STAU1, ARHGAP18, DNAJC2, SH3GLB1, UBIAD1, SGTB, MRPL9, HNRNPH3, SLC25A43, BIN1, PRRG1, ACYP2, LAMC1, DBN1, APBB2, COL9A3, PCNA, FARP1, YWHAQ, PRDX1, BRD3, COPS9, HOXB7, GNG5, LIMA1, SORCS2, CROT, SCAF11, CORO1C, COBL, IRX6, MSANTD3, TSPAN2, ASPM, MAP3K1, TUBB2A, GSN, PEPD, MCAM, DNM1L, BICD2, UBE3A, TMOD3, ARPC1A, UCHL3, TMCO1, POLR2L, NDUFB5, MFSD1, ANKH, FSCN1, ARL8A, NLGN3, KCNJ5, DPM1, PDCD5, TMEM208, ARHGEF10, COMMD4, CORO2B, SRSF1, LYPLA1, PCM1, CNN3, VPS45, DUSP7, FADS2, SRPK1, KPNA4, TMPO, JAG1, PLP1, RBMXL1, SET, CASP8AP2, LSG1, EXTL3, NONO, ACTL6A, KPNB1, GAS7, CFL2, SGMS1, APC, ANLN, SNTB1, KHDRBS1, VCL, RBBP4, VCP, ARPC5, TRA2A, TCP1, ADSS2, PTPRZ1, MVB12B, RAP1B, MRPL58, DAAM2, BCLAF1, MGRN1, CDC42BPA, MYLIP, NAP1L1, MGST1, DMD, ATP13A3, LSAMP, HSPG2, TGFBR2, UBA2, CANX, LRP1B, LMNA, HSPB9, PALM, COL18A1, SDHAF4, ADAM12, FUBP1, SC5D, SMC6, LAMA4, AP3M1, PPFIBP2, NDUFS4, HNRNPDL, AKR1B10, FYN, HMGN4, SLC39A6, PPP2R2D, TOP2B, MT-CO3, NDEL1, CCNI, CHMP6, ADGRG6, CYB5D2, SMARCA5, SRRM1, MRPL12, CLIP2, RGL1, RAB12, UBA6, TUBA1B, HNRNPA2B1, USP7, ADD1, ADAMTSL1, CENPS, MAP3K21, SELENOF, NRN1, ARHGAP12, CENPQ, ERH, C18orf21, PPIA, ZNF830, FGF12, ATP5F1D, TAF15, GFRA2, CCT8, DPYSL2, FABP7, PTPN13, EIF3I, CYCS, RGS7BP, NUDT14, CCNT2, LRPAP1, UBL3, ZCCHC24, CHL1, AIG1, ST3GAL1, PSMD2, JPT1, PLEKHA7, ETFDH, HS2ST1, PRRC2C, FBXO45, INSC, TBCD, PPID, RNF13, PTRH2, GIT2, WDHD1, GIT1, TIA1, LINGO1, GTF2F2, RACGAP1, PSIP1, CHD7, NRIP1, MAP7D3, MTRF1, CETN1, MMD, RARB, RAB11FIP2, C9orf78, PDCD2, POLR2K, SYP, UCHL5, DLGAP5, MGME1, ILF2, FERMT2, BDNF, WASL, QPCT, AOPEP, SMAD5, RAC1, COL4A1, NIBAN1, PACSIN3, RLBP1, MAPK9, PCDH1, AGRN, DDX5, EEF1A1, UTRN, DTX4, ARPP19, ABLIM1, PES1, SLC25A6, HSP90AA1, RAB11FIP1, EZH2, SYPL2, CBX3, DPYSL3, SMG7, ATAD5, PHF20, RNASEL, CCDC80, MMP15, SDC3, SAP18, RPS27, NPEPPS, SRSF2, MCM2, PPP4R2, PLAT, SEMA6D, RAPGEF2, MARCKS, SHROOM4, TRIM71, SUPT4H1, NBAS, MYO9B, AKAP1, NPR3, PFDN6, GPI, HDAC2, RNH1, SNU13, CMTM3, TPD52L2, CYRIA, CD2AP, IPO7, NUMB, TFG, ROCK2, FASN, SH3PXD2A, JMJD6, VMA21, SKI, SLIT1, PGLS, LPGAT1, AZIN1, NCALD, SNX32, TUBB3, NUP58, RALBP1, NPM1, ZNF644, YWHAH, SRPK2, GFPT2, DST, SYT11, NLN, MRPL21, DPP10, FUNDC1, HEY1, KCTD1, EMC6, ANP32B, TXNDC12, CTDSPL, VGLL3, KIF23, LBR, MRTO4, SCD5, ACBD7, SHISA4, NUF2, MTREX, FUT9, JAM3, HP1BP3, LMO4, RNF149, EXO1, GEMIN5, UBTD2, TCOF1, WLS, TIMM50, ATP5MC3, SEC13, WNK1, CAPN10, SNX14, SNRPD1, AP3M2, MAP3K5, PSMA3, SDF2, SKA2, WDR53, PCYOX1, RAB4A, TMEM65, SLC25A5, WBP1, CHD9, SRP19, ARHGAP26, MSN, LSM12, DYNLL2, ASCL1, SPTBN1, CSNK2A2, MCRS1, VLDLR, GNB4, PHLPP1, SPPL3, MSX1, KIF4B, SLC4A7, NDFIP1, CAPRIN1, RABGGTB, FAM89A, MBD3, TUBB, DAB1, PTPRJ, ARL13B, SFRP2, RIOK2, SCAMP5, PRDX4, LMO1, NAA40, COPS8, FBXO9, CDH2, COL20A1, FAM169A, ZEB2, RHOT2, DYNC1H1, RPS20, LIPA, MCF2L, LTBP1, FEZ1, ADH4, ALYREF, TFAM, TICRR, SPPL2A, EI24, BORCS7, JMJD4, EIF5B, EPB41L4A, ASNSD1, ERI2, COPA, ADIPOR2, MESD, CKB, SMAP1, TMSB15B, CKAP2, ADAMTS7, ACVR2B, NIBAN2, BAZ2B, PLS3, KIF5C, PPP1CA, TPX2, METRNL, PNRC2, TMEM26, MYL4, ITGAV, QPRT, HNRNPA1, PACSIN2, SHC4, LAMB1, NUDT21, ANK3, ADSL, GSK3B, ERCC6, RBBP6, MRPS6, PLEKHO1, WIPF1, SPHK1, SCD, DACT1, GPD2, NDUFA10, ATRX, CD9, IL1RAP, RFTN2, PBX4, ICMT, EPRS1, YWHAG, CTHRC1, GAB1, DKK3, SNRPN, ITIH5, CRYM, HEYL, FIGN, NINJ2, CLSPN, PARK7, GTF2H3, PAK1IP1, EIF4G3, RPS26, KLHL5, AHR, CSRP2, MARK3, HK1, PCGF6, OTUD6A, PARP1, WDCP, NUB1, GPC1, TIMP2, MMD2, CXXC5, CALD1, COG2, LIMD1, AGPAT5, NPHP1, ZNF326, NOP56, NEK6, NME2, NASP, UNC45A, ITPRID2, SEMA3G, GASK1B, MAPKAPK3, RBM33, TCP11L1, PTTG2, PDIA4, DAG1, CCNB1, TANC2, UBE2K, PBRM1, IL1RAPL2, BTF3L4, LPCAT3, FGGY, NUP93, PPP1R1C, RRAD, UBE2F, DNAJC5, SUMO2, PKIB, DNMT3A, CMTM7, RASL11B, NID1, SOX11, EFHD1, WASHC2C, STARD13, METTL9, RPS19BP1, QSER1, ANKRD44, DEPDC1B, TMEM165, SNRPD3, DVL1, NOL9, GPM6B, PCBP2, DOCK7, PCSK5, NEMF, DSTN, DYNC1I1, CLN8, PNN, PAPSS1, RAD21, SAMM50, PABIR1, HEMK2, STMP1, PLCE1, UBQLN4, GRB2, AFAP1, ACP1, EBAG9, CTCF, SEPTIN10, SSBP1, TAX1BP3, EMC1, PFN2, CHM, OLFM1, SASH1, UBXN2B, CDH19, AFAP1L2, SOS2, CAND1, BTG1, FADS1, LBH, SLBP, DNAAF9, CD81, DKC1, FSTL3, RPF1, TTYH2, UFSP2, RWDD3, ARHGEF12, PSMD6, CHN1, STXBP6, MAP2, TAOK1, EDNRB, CDH6, GNAS, SOX5, ITGB1, VIM, CRY1, SPTSSA, SPTAN1, IAH1, TGFBR3, NCOR2, FRZB, CREB5, GPX4, ZFYVE19, MACROH2A2, DNPEP, MYH10, SOX10, ZBTB1, SOX8, PRNP, NME3, OAZ2, COA6, DGUOK, CSTB, SYNE2, ZNF207, CTNNA1, MATR3, SEMA3B, RAD54L2, CIAO2B, BAP1, ANKRD26, PRSS12, FHOD3, SF3B5, CHMP2B, POFUT1, ZNF536, KANK4, SMARCA4, YWHAZ, HDAC4, MT-ATP6, FAM20B, THOC7, PLCD1, EGFLAM, MRPL35, MT-CO2, CTTNBP2, MED1, SPOUT1, H2AZ2, MAGOH, HIPK3, AR, GRAMD4, SVBP, DHX37, SORCS1, DBNDD2, DAGLA, TRABD, GNAI3, MYEF2, TOMM7, PPP2R5A, HSPA8, TUBB2B, SCG3, SMARCE1, HSPD1, UFL1, IWS1, MT-ND5, SGTA, CDCA7L, WDR91, SMARCD1, ANK2, JUN, NDE1, MIF, PLSCR1, HMGB1, KDM3A, UBE2N, DTYMK, ORC1, GDI1, ARVCF, UBR7, MARCKSL1, ATP1B3, SS18, CDV3, USP24, GPATCH4, SMOX, CYFIP1, SORBS2, WDR3, TBC1D1, SSRP1, MYG1, GLIPR2, IMMT, DBNDD1, SPON1, PHLDA2, MAPK4, ARL14EP, WDFY2, TPM3, SLC16A7, HSP90AB1, HSBP1, TARDBP, KIFBP, LGALS3, FUBP3, MOXD1, RAMAC, LETM1, MCUR1, CLTB, FAM171B, EIF3A, LRRTM4, MAP1A, BZW2, VGLL4, ITGA6, OXSR1, PRKCD, MEA1, CELF2, POLE2, KLF6, TOP2A, CASK, SLC35E3, REEP1, VAPB, MAML2, CETN2, UCK2, TCN2, PTCD3, RAN, CFC1, H2AZ1, SH3RF1, GCLM, EXOC7, SLC35C1, GFRA1, TWF2, VAT1, KCND2, ITPK1, UBE2E3, CPM, BAZ1B, LCORL, CADM1, NRCAM, PELO, DNAJC9, LIFR, MCM6, CAPZA1, CALM1, TMEM184C, HES4, ETS1, SEC14L1, PPP2R3C, CCT2, AKR7L, UHRF1, ZFAND5, MID1IP1, DPP7, DENR, RBM12, PRDX6, RBM3, CHAF1A, MEF2C, KIF1B, PGAM1, ARF6, CALM2, MBNL2, SLC23A2, TUBA1A, MAGT1, CCT6A, CSNK1G1, ANGPTL4, PSMA7, ITGB3BP, MAB21L1, ITGB5, RASSF8, HSPA2, ABL1, SIPA1L1, TUBA3E, ACTR10, BRD7, NANOS1, NUP153, CDK1, UACA, ACTR1A, ATP6AP1, CDC40, NIPA1, PSMA5, TMEM9B, GXYLT2, HNRNPA3, HNRNPAB, PLXNA4, RYK, PMP22, FNBP1L, DEPDC7, STMN1, PSMG4, MYCN, CRYAB, ITSN1, SLX4IP, AGO1, HOXA7, CNMD, COL4A2, ILF3, DLX2, BMF, DLGAP4, BASP1, NDUFB8, NLGN1

Column: 41536_2022_237_MOESM11_ESM.xlsx-Neurons-gene
Caption: For scRNAseq analysis, we performed enzymatic dissociation of 9**4**  Supplementary data 4
Genes (1067): PPP3R1, TTC9, VPS29, SLIRP, DPYSL2, JAKMIP2, RPRM, SLC2A14, VWC2, MAP6, RTN1, AHR, IVD, PPM1L, TMTC2, PDHA2, ZMIZ1, PLEKHB1, SEC13, PLCG1, MBIP, PRRC2C, CPNE8, MAN2A2, ST8SIA6, DST, SREBF2, FZR1, VPS26B, PLPBP, MAPT, LMBRD2, CHST8, SCD5, SLC18A3, PCLO, SERINC1, RAB26, RAMAC, TMOD2, MEX3A, SEH1L, KCNJ5, ABHD8, CUX2, MCF2L2, CD151, GNAO1, CADM1, RANBP3, ANGPTL3, ARHGEF12, NSG1, TMEM175, SOX11, EPB41L4A, AP3M1, DHCR7, TMX3, MACIR, MAP1LC3A, OLFM1, PAK2, CACNB2, CDK14, ATP6V0C, CACNB1, MAP1A, KCNB1, AASDHPPT, FAM76A, RAB2A, ATP6V0E2, RFX3, PPME1, PRR7, DNM1, CREB1, ABCC1, HK1, UBE2D1, DLX1, NDRG4, CAVIN4, CD24, GATAD2A, SATB1, YWHAG, MDGA1, TM4SF4, TDG, HIBCH, FPGT, ARL9, SYT11, PRKCI, STMN2, PRKAR1A, TRAPPC11, C1orf216, APMAP, NOVA1, ARG2, CAMSAP1, SNCA, TENM3, SLC49A4, SCARB1, ATP6V0A1, DDAH1, CHN1, CETN3, CNTN1, ACTL6B, PLXNA4, MYL4, TSNARE1, CSPG5, YWHAE, POMGNT2, ANK3, VAMP4, LETM1, ZFHX4, HINT3, NTM, ANKRD10, TAGLN3, SPTLC1, CSDC2, AGTPBP1, MAPKAPK3, STMN1, DVL3, NRXN1, HOXA5, MAB21L2, RAB33A, MAST2, RAB33B, FBXL3, TAF11, EIF4G2, MAP7D2, SYNGR2, SLC20A2, CAMK2N2, NRIP1, INTS15, KIFBP, TMEM41B, PRADC1, SRSF11, KIF2A, CHRNA5, TUBB4B, UBE2V2, KIF5C, HECTD4, CMPK1, HPRT1, CAPN10, RABGAP1, GABRG2, DPH5, CBX4, SENP6, AGO1, AZIN1, SNCB, PABIR2, ARHGAP26, NXT2, ALDOC, ARMC6, CAND1, MGARP, GNB5, UBE2J2, ZNF609, SYT1, FABP3, MAP2, DYNC1LI1, FKBP1B, RAB11A, AACS, SNCG, ACTR10, BLTP1, ANKRD17, SDC3, ACTR6, NCAM1, IREB2, MAP3K9, ENOX1, CEP19, PTPN11, RSL24D1, ID2, GPR85, ASTN2, VCP, KAT2A, UBE2B, PTPRR, TIA1, TPD52, NICOL1, CALM2, KCTD2, CDK7, SLC30A4, RPTOR, E2F6, FDPS, GNAI1, TMEFF2, ANK2, NEFL, SERINC3, ATP1B1, FAM149A, PHKA2, MED17, DYNC1I2, TANC2, ELOVL5, HOXC4, PCDH1, SLC37A4, ACO2, SCOC, IQSEC1, AARS1, DYNLL2, CARNMT1, GLCCI1, INIP, ARFGEF1, UBE4B, CACNA2D1, LINGO2, SMIM19, RIMBP2, CNRIP1, RGS9, EIF2B3, FKTN, CDC42, NECAB3, LHFPL4, WNK2, PPIP5K2, CLIP2, RAB6A, SMYD5, PSAP, CBLN2, NCS1, CORO2B, CHM, OGA, SKIC8, LAMP5, RANBP9, OGDHL, PEX5, GDAP1L1, ARFIP2, TMEM233, TBC1D19, POMK, SSTR5, NDUFA13, MT-ND4L, CSNK2A1, ST6GALNAC5, DNAJC10, BTNL2, KCTD12, DUSP19, EVL, KIF1B, RNGTT, SAP30L, CHGA, RAB3A, BPNT2, LHPP, STOX2, NOL11, YWHAZ, ELAPOR2, HDGFL3, PEMT, HNRNPLL, RELT, CLCN6, RAB3GAP2, SAMD12, ST7, BLTP2, CILK1, BASP1, SMS, SLF2, TUBA1A, MSANTD3, TPK1, FBXW11, RILPL1, GGPS1, SPOCK3, SQLE, ATP2B4, TCP11L1, AUH, HOXA4, PLSCR1, MTG2, KIF21B, GMFB, STMP1, ARVCF, SDF2, ATP7A, MEA1, KATNAL1, KIF3A, TMEM240, NRP1, DNAAF9, SUB1, PLEKHA6, FAM89A, RTN4, CRACD, TOX2, TUBB, NRXN3, PWWP2B, CXCR4, OTULINL, BRD2, LINGO1, NSMCE3, RGMB, ARL2BP, PRMT9, CYCS, TMEM35A, FASN, PCSK2, TSPAN13, ZBTB26, FCRL4, ACACA, GARNL3, CACNA1E, ERC1, RXRG, ATP1A1, GNG2, STRN, RUNDC3A, SLC10A4, APLP2, STOM, MMUT, LEPROTL1, DDC, HAND2, AP1S2, SMARCB1, MGAT4A, PDCL, YLPM1, CWC27, FBXW7, NCKAP1, PI4K2B, DHX30, TNFRSF9, GAP43, MRPL53, FGD3, PCYT1B, LPCAT1, SLC36A1, SAP30BP, SLC31A1, DYNC1LI2, TRPM2, RBFOX2, SANBR, ATP6V1C1, MFSD11, DBNDD1, SNX7, BUB3, KIF5B, ELAVL2, CHST1, GABARAPL2, BTBD10, SNAP29, NPTN, NDUFA5, SLC25A33, RAB1B, FXYD6, BEAN1, ADCYAP1R1, SLC41A2, MYO1E, TRNT1, UBE2V1, GFRA2, ONECUT1, COLGALT1, EEF1A2, CHCHD4, SLC39A6, ACTR1A, FBXL4, SPR, NAV2, HINT2, PTPRO, GDI1, NAV1, SLC16A3, PTPN5, SUPV3L1, CTNNA2, STK38, PHACTR3, JPH3, SHOC2, DLX5, DPYSL3, SECISBP2L, TTC33, CLSTN1, PHACTR1, FBXO45, CBFA2T3, WDR44, NBEA, BRF1, OPRM1, TADA3, COG6, EPN2, PRPSAP2, NRSN1, DCLK1, SS18L1, SLC37A1, PSMD3, EML6, NTRK1, TBC1D9, GPHN, UCHL1, CDC42EP4, CLTCL1, HHLA2, TRIM2, ITGA6, CACNA1G, VOPP1, ADK, NDUFC2, HMGCS1, SLC25A12, PAFAH1B2, PHF20, ATG4B, INPP5F, UBE2O, TTC3, PCDH17, TMEM208, CDC23, HDAC2, DCX, TMEM120A, MYBL2, ARL4C, MTFR2, HCRT, KDM8, LRP11, TBCD, RSPO2, STAM, SETDB2, ARL6IP5, RAB14, SYP, TMEM141, FKBP5, XPR1, UQCR11, LANCL2, GNAZ, RGS17, NFE2L1, COBL, UBE2K, P4HTM, ABTB1, ACAP3, PCBP4, RPS6KA1, KLHL24, RABEP1, PDZRN3, FAM184A, ATP6AP2, PTPRT, AP1M1, PITHD1, ARL15, KIF1A, ATL1, TMEM14A, MTHFD2, WASHC2C, SYBU, MLLT3, MAFG, CEP120, PTGES2, DNPEP, NGLY1, DVL1, ENOX2, SCAMP5, ENOPH1, CYP51A1, ACVR2A, SCN3B, ATP6V1E1, ACBD5, GRSF1, APP, PRDM2, FNBP1L, NECTIN1, GEMIN5, NCOA7, SNRPD2, CKB, CYP4A22, FBXL2, RBBP5, CFAP36, DOP1B, SPAST, NMNAT3, VPS8, ATP6V1D, STXBP1, CHAT, HSD17B10, RSRP1, MT3, HYPK, WARS1, STK32A, USP22, CHRNA7, BMPR1B, GSDME, INPP5K, SH3GLB1, UBL3, MARCHF4, FMN1, DNM1L, PDS5B, TAB3, PLPPR1, CCDC92, CPEB1, PURA, CHD7, PCDHAC1, CIB2, ARL8A, FAM177A1, YARS1, TCAIM, NIPA1, SNAP91, SHTN1, CNN3, HSPH1, TIMM22, NEK1, MMD, RAB3C, C8orf34, VIM, COPS8, SF3B6, RAB5C, ISG20L2, COPS9, SORT1, CDK17, DQX1, RAB5A, AHCY, QNG1, NLGN4Y, B3GNT2, CLVS2, PCP4, PFKL, RABGGTB, AGRP, HSD17B12, ADGRB3, CNTNAP2, VDAC1, MYO5A, GABRA3, DYNC1H1, PDHB, PNPLA3, CYB5R1, BLMH, GRB2, NKAIN3, LIMK1, ZDHHC21, ARPC1A, LMO1, DESI1, BBS5, CCT7, GIT1, WDR81, KCTD7, SOD1, APBA2, VAPB, JMJD8, EHBP1, LYPLA1, PAFAH1B1, APC, PTPRN, ANKRD26, ILF3, MSMO1, MAPK8, LRRN2, CACNB4, REEP1, SLC25A14, TIAM2, METTL9, KDSR, CDH2, SOBP, WDR41, HSBP1L1, ORMDL1, PPM1G, ZNF804A, CHGB, ATP1B3, ATP6V1A, CSMD1, PIP4P2, STK32C, FAM171B, TAF7, STARD13, HACL2, PARP6, SGTA, GSE1, FEZ1, NANOS1, SHLD2, VAT1L, DDX51, PREX1, LYPLA2, ADNP, AKTIP, HOXB3, AP2M1, SLC25A5, CPPED1, BICD1, RASSF3, BNIP3, SH3BP5, GNB4, SYT6, KCNIP4, CHRD, CYB561, GLS2, GSK3B, CD47, CDK5R1, STMN3, DNAJC5, MAB21L1, SPPL3, DNER, SESTD1, VAT1, ALCAM, SLC16A7, MAPK3, PDE7A, TMSB15B, TNFAIP2, ATP11C, NDFIP1, BTBD1, TMEM254, STX7, CHL1, DHX35, TVP23A, SETBP1, SRPK2, FAM163B, CHD5, THSD7A, TRIO, IMMT, PCM1, SOCS7, DLX2, ANAPC13, PCCA, JPT1, ELOVL4, TTLL1, CSNK1E, BRSK1, NUMB, TES, CSRNP3, WASF1, GTF3C5, DAGLB, TRAF7, RETREG1, PSME3IP1, TMEM132A, ARFGEF3, MAPRE1, FGF1, RUSC2, PRPH, PPP1R9A, PDPK1, CLTC, CFL2, GNG13, PKIA, YWHAH, MAPK10, ROMO1, ELAVL4, ENC1, EXOC1, GALNT9, EIF2A, CISD1, KAT7, SMPD3, ST8SIA1, PSMD2, TOM1L2, HOXB5, RAC3, LSS, AKAP6, SGCB, SCG5, MAOA, PSMD13, CNOT7, TMEM184C, TRIM8, TMEM65, SLC35G2, TMEM170B, QDPR, ACAT2, CRMP1, CNR1, PDK1, MAP4K4, DCTN3, CNKSR2, SCG3, DAB1, CAMSAP2, CLASP2, PGK2, HERC1, ARPP21, MARCHF3, ATP6V1H, CKMT1B, UNC80, GRPEL2, PSD3, SCN9A, MAGI3, PPFIA2, NISCH, NEFM, KCNMA1, ATP6V1B2, NDUFA2, WDCP, GCSH, SCP2, AIMP1, SKP1, PALM, AP1AR, CCSER2, ADSL, SC5D, GDE1, PPM1B, CA8, MT-ND6, NDUFAF7, DNAL4, BRINP1, MMAA, PIK3R1, GNG10, ASB6, MICALL1, PENK, AK4, SCG2, SH3D19, ARHGAP12, SMARCA4, DCTN1, DHX36, UBE2F, NDUFB4, SETD7, GDPD5, TUBB3, DAAM1, ZC3H13, HOXB8, NDFIP2, TMEM38A, KPNB1, HOXB4, YPEL2, TTC39C, OGFOD1, GRIA2, SFXN1, GCC2, NDUFA12, CDC50A, MAP1B, SCLT1, PROX1, MICU3, CASP3, UBE2J1, METTL5, MTMR8, FBXO22, DPF3, TOMM7, FHIP1B, SPAG9, MIF, MLLT11, SLC6A2, HSP90AB1, ADPRS, FABP5, ETV1, CETN1, MRGBP, CUL2, PTP4A1, TSHZ1, ORMDL2, PCYT2, ATAD1, RNASET2, ARHGDIA, FUT8, NSG2, OAZ2, PFN2, LRRC8B, RAB30, PPM1A, LGALSL, RDM1, ATP6V1G1, DLGAP2, PUS7L, ASNS, NCAN, SBF2, DBN1, UBE2A, AKIRIN2, UBE2QL1, HOXA3, PRUNE2, ATP8A2, BCLAF1, COPS7A, PPP2R2D, AIG1, DOK6, TPST1, ISLR2, TKT, UNC5C, SEPSECS, CD99L2, UXS1, FGF13, DPYSL4, PRKAR1B, ZNF207, ZFAND6, USP15, FDFT1, ACOT7, GDAP2, HOOK3, UPP1, FAM234B, ISL1, BRD3, DUSP26, SNAP25, RNF19B, MYT1, DYNC1I1, FAM169A, SYNGR1, RGS4, FOCAD, TUBB2A, TMEM53, TMEM185A, PTPRA, PPP6R3, RWDD2A, UFSP2, TNFRSF21, VAC14, CORO1C, HMGCR, TRAPPC4, ZC2HC1A, PLCXD3, ERGIC3, TRIM37, SCRN1, DDHD2, ANKMY2, GNB1, ORC3, PTBP2, NFASC, ANKLE2, LDAH, RHOB, TUBB2B, VPS45, PELI3, STX1A, RET, NEGR1, FYN, LNPK, HS3ST6, KIDINS220, CCT2, COX7C, SLC6A6, DOC2B, TRIB2, PRKAG2, IFT27, PDE10A, MMP24, TLCD4, MOB4, ADIPOR1, TMEM132C, SULT4A1, CSRP2, UBTF, TMEM50A, ANAPC2, KIF21A, TPPP3, GPM6A, NCAM2, HSD17B7, VPS11, NDRG3, GAL, CLASP1, VPS35, NUBP1, CLSTN3, CACNG4, DNAJC12, PCMT1, EPDR1, BICD2, ITFG1, GFRA1, PLCB4, RAB15, NME3, SLC25A22, SPRYD7, DYNLT3, ZDHHC17, RIMS2, PKP4, CEP170, IYD, CAMK4, PEX2, VSNL1, PCCB, TMEM181, COMMD7, CADM2, CLN8, ADCYAP1, TTL, MBP, NEK3, INTS2, BIRC6, DYNLT1

Column: 41536_2022_237_MOESM13_ESM.xlsx-Heatmap_Glycolysis-Genes
Caption: Unsupervised subclustering of a total of 10,198 high quality nephron cells obtained from untransplanted (311**6**)  Supplementary data 6
Genes (14): SLC16A3, TPI1, SLC2A1, PGAM1, HK1, ENO1, PDK1, ALDOA, LDHA, HK2, PFKM, PKM, GAPDH, PFKL

Column: 41536_2022_237_MOESM13_ESM.xlsx-Heatmap_Hypoxia-Genes
Caption: Unsupervised subclustering of a total of 10,198 high quality nephron cells obtained from untransplanted (311**6**)  Supplementary data 6
Genes (32): EGLN1, PLOD1, PGM1, BHLHE40, P4HA2, FAM162A, VEGFA, BNIP3, PDK1, EGLN3, SLC2A3, DDIT4, TPI1, MXI1, BTG1, IGFBP3, NDRG1, IGF1R, PFKFB4, ZNF395, ALDOC, POFUT4, PGK1, AK4, MAPT, KDM3A, BNIP3L, TXNIP, TNIP1, ANKRD37, MTFP1, ANGPTL4

Column: 41536_2022_237_MOESM13_ESM.xlsx-Heatmap_Proliferation_G1S-S-Genes
Caption: Unsupervised subclustering of a total of 10,198 high quality nephron cells obtained from untransplanted (311**6**)  Supplementary data 6
Genes (42): TIPIN, RPA2, MCM5, CDC45, HELLS, RRM1, MSH2, PCNA, PRIM1, BRIP1, UBR7, GINS2, MCM6, NASP, RAD51AP1, EXO1, UNG, CCNE2, GMNN, DSCC1, CDC6, MCM2, WDR76, TYMS, SLBP, CDCA7, FEN1, MCM4, ATAD2, CHAF1B, RRM2, CLSPN, E2F8, BLM, UHRF1, RAD51, POLA1, RFC2, CASP8AP2, DTL, POLD3, USP1

Column: 41536_2022_237_MOESM13_ESM.xlsx-Heatmap_Proliferation_G2M-M-Genes
Caption: Unsupervised subclustering of a total of 10,198 high quality nephron cells obtained from untransplanted (311**6**)  Supplementary data 6
Genes (52): MKI67, TMPO, LBR, NCAPD2, GTSE1, NUSAP1, CTCF, CKAP5, AURKB, ANLN, GAS2L3, HMGB2, NDC80, TPX2, RANGAP1, KIF2C, ECT2, CENPA, AURKA, CBX5, ANP32E, CKS2, NUF2, TACC3, CDC25C, BUB1, HJURP, BIRC5, CENPF, KIF11, G2E3, TTK, TUBB4B, CENPE, CDCA3, DLGAP5, CDCA2, KIF23, SMC4, HMMR, CDK1, CKAP2L, TOP2A, NEK2, CKAP2, CDC20, KIF20B, CDCA8, CCNB2, UBE2C, PSRC1, CKS1B

Column: 41536_2022_237_MOESM9_ESM.xlsx-Mesenchymal_cells-gene
Caption: at d7+13 and 93 untransplanted and 46,5 bisected transplanted organoids (93 chicken embryos) at d7+**2**  Supplementary data 2
Genes (734): RPS4X, EXTL2, NR2F1, ZNF428, BAMBI, FRMD6, GUCY1A1, RPL18A, TOP2A, AKR1B1, PLXDC1, NENF, LSM7, RPL13A, MARVELD1, PCDH10, FAT3, ZNRF1, WLS, CDK1, RPS11, EIF3K, RND3, PDE1A, MMP2, TMEM204, LMCD1, PDGFRA, RASL11B, RGS5, LSAMP, PDLIM1, HDGFL3, METRN, TMSB15A, ZC2HC1A, SERPINB6, RPL12, LRRC75A, CD99, LRRN1, MYL6B, EIF3H, PCLAF, ILF2, DESI2, SIVA1, NR3C1, AMOT, ZFHX3, SYNPO2, RPS15A, CRABP1, NPR3, PDS5B, RGS16, EGLN3, SNAI2, CENPE, ASPM, FGFR1, ANGPTL4, COL1A2, MAB21L2, SNCAIP, COL12A1, PPIA, IGLON5, PMEPA1, COL1A1, BMERB1, CHSY1, DHRS3, ADGRL3, MOXD1, HMCN1, LASP1NB, BCHE, BASP1, COL25A1, PAX3, GDF11, HOXD11, KLHDC8B, RPS3, FHL3, AP1S2, RPL7A, FHL2, TUBB, SRGAP3, TXNL1, CDKN3, VCAM1, COL14A1, YBX1, UBE2E3, STRA6, NPM3, H1-1, IFI27L2, LIX1, S100A11, CRABP2, RPL7, SGO2, CDC42EP4, DIPK2A, TFPI, RPL35A, ATP2B1, MCM7, KANK2, HSD17B11, FIBIN, FAM89A, SCX, FKBP5, RACK1, INHBA, SLC5A7, MAGED2, CAVIN3, RPL41, RPL39, L1TD1, GPM6B, EMILIN1, RPL10, MFAP4, ANXA6, CNN2, JPT1, RBMX, HNRNPAB, SOD3, DPYSL4, ITGA4, TIMP2, EPB41L2, HOXA10, ETV1, SERPINH1, PTTG1, SSR2, LUM, TET1, LGALS3, EDNRA, TUBB6, NME1, PRRX2, STMN2, PPIC, IFITM2, HOXD10, GINS2, FILIP1L, MEST, POGLUT3, HRC, RPS20, SPRY1, MEF2C, CYTL1, RPL15, RPL19, SOX9, GNAI3, RPL32, COL11A1, CAMK4, FKBP7, SNRNP25, CEP85L, BEND5, DKK1, IGFBP5, RPL34, PRTFDC1, CDO1, EIF4EBP1, CALD1, CFL1, PRSS12, HOXA11, CREB5, RPS21, AUTS2, KPNA2, C1orf54, COL9A3, FAM89B, ZNF503, CPED1, PDZRN3, GLI3, NCAM1, SH3BGRL3, PCDH7, TPM4, DCHS1, SHISA3, RPS23, RPS10, TPBG, LIMCH1, GDI2, CCDC3, TCF3, SNRPD1, ANP32E, HMGB3, SLITRK5, SOX11, RCSD1, FHL1, ITM2A, MAP4K4, PCDH9, LGI2, CPE, COL16A1, COL6A2, SLC25A6, IL11RA, ALDH1A2, EZH2, PPP1R14A, PAFAH1B3, RPLP2, FBN2, GASK1B, SEMA3A, FKBP10, KANK4, UCHL1, RPL26, CCNB1, TSPO, MEX3A, DOK5, VIM, BOD1, ST6GAL2, RPS25, DNMT1, PPP1R14B, EDIL3, HNMT, DCN, RAP1B, BTG1, SOX5, HMGB2, APCDD1, RPL37A, MECOM, KCTD12, RPL23, RPL30, DLGAP5, RPL27A, VCAN, CCDC88A, SUPT16H, RPS6, ACTN1, FUS, RPS7, RPL11, STMN1, DUSP2, MLLT11, EBF1, GRID2, LINGO1, PLAC9, EEF1D, FABP7, TUBA1A, PHF14, COL23A1, RALYL, TP53I3, H2AZ2, RPS27, RRM2, NAP1L1, HIC1, TCEAL7, TOP2B, BCL7C, C12orf57, MDFI, GATA3, HNRNPA0, UBA52, PRRX1, RBMS3, NEXN, SELENBP1, ADGRL2, KDM5B, IGFBP3, PIP4P2, MRPL11, RBP1, SERTAD4, RNF24, RPRM, CEP170, ANTXR2, SLC1A3, PHF6, SRSF3, RBFOX2, RPL18, MDK, APEX1, CCDC34, SERINC2, ADAMTS6, IDH2, ELK3, RPL36A, LIMA1, FBN1, COL5A1, SLITRK1, RAN, PFN2, ZCCHC24, NOPCHAP1, CNN3, RPS3A, RPS27A, RPS18, RAI14, DSE, ADISSP, GNAS, TTC3, SNRPE, SSBP3, THAP12, PDLIM7, SLIT2, NUDT1, PRSS23, ANKRD50, RHOBTB3, HNRNPA1L3, DPYSL2, SOX4, SFRP2, FOXS1, KCNMB4, PDE3A, PARM1, CCDC80, MAP1B, CCDC167, MEIS1, ANTXR1, SMC4, HAUS1, ORC6, ZFHX4, RFLNA, LDB2, RAB31, ISLR, EHD2, FST, RPL5, ADAMTS5, FRZB, NAV3, LIMD2, CNTLN, MAPT, HNRNPA1, PTN, PLPPR3, RPL36, PDGFRB, PLIN3, RPL9, AAK1, TAGLN, PHACTR2, SLC26A7, CCNB2, DTYMK, CD248, KCNE4, EPHA7, CRISPLD1, RPS16, NREP, MEIS2, CBX1, EPHB3, HMGB1, FBL, CCND2, SH3PXD2A, RTRAF, CXCL12, ACTC1, FNIP2, SEMA5B, UBE2S, SLIT3, RPS8, FBLN1, IER5L, SFRP1, PRICKLE1, ASXL3, RPLP1, PYGL, MSX1, TYMS, H3-3A, HK1, THSD4, ITGA8, TCF4, ACTG1, ZNF804A, RPSA, PYCR1, MMP11, TAMALIN, DDR2, HDAC2, RPS28, MKI67, LOXL2, TPM1, TEAD2, FXYD6, RPL22, EBPL, EIF3E, HNRNPH1, ACTA2, LGALS1, RPLP0, RPL35, ADGRA2, MAP1LC3A, IFI44, FZD2, RPS5, ITGA1, MMP16, PIK3R3, PMP22, HOXD9, RAMP2, NPM1, PFDN5, SUMO2, PIEZO2, TMPO, CKS2, HSP90AB1, COTL1, COL9A2, FJX1, MAP2, RPS2, OGN, LMNB1, HIF3A, EIF3F, DES, NONO, BOC, NACA, PLAT, AHI1, CCDC28B, CYGB, COL3A1, RPS12, PCOLCE, ZEB2, SNRPA, EEF1A1, CLEC11A, RUNX1T1, MARCKS, C1R, SRM, INPP4B, LMO4, TSHZ2, NDC80, TRO, SLFN5, MARCKSL1, MFAP2, CRTAP, PTX3, RAB34, KAT6B, PCDH18, FSTL1, RPL14, PPDPF, NOP53, MZT2B, PHYHIPL, RPL3, RPL31, TBX2, CDK4, RBM3, DACT3, TPX2, RPL29, ISG15, FOXN3, MCAM, VCL, ENC1, HOXC10, MGAT4C, AFF3, PLAGL1, MYH11, RPS14, PBX1, ALX1, FBLN5, TCF12, SEMA6A, C7, LEF1, ACTB, NFIB, RPL37, CNRIP1, RPS4Y1, FLNA, DGKB, COL21A1, NUSAP1, CDC20, UBE2C, GSTM5, ENG, PSMA7, UNC5B, BIRC5, SERPINE2, MSRB3, IGF1, PRKG1, MAP3K20, EIF4A1, TRPS1, MIS18BP1, RPL6, ROR1, RPL24, GSTM3, HOXA6, PABPC4, PRDM6, TRIO, TGFB1I1, RPL27, RPL8, OLFML3, RPL10A, B2M, DACT1, MYH10, SNRPD2, ADH5, ZWINT, SPATS2, PTEN, SMARCA2, POSTN, SLC8A1, STX10, MBNL1, HELLS, NCAM2, SETBP1, GLIPR1, TPM2, RANBP1, SULT1E1, FABP5, COL6A1, SEMA5A, FN1, UBE2T, DDAH2, HNRNPDL, EVL, RCN3, NRK, HOPX, TNC, NFIA, BZW2, OAF, LHFPL6, AURKB, EPS8, MAML2, H4C3, PLEKHO1, NASP, CRMP1, TGFBI, LRRC17, FLRT2, MACROH2A2, FZD7, IFI44L, CTSK, HNRNPA3, AFF2, ROR2, PRSS35, CENPW, TRIL, MEIS3, OSTC, FRMD4A, RPL13, TUBB2B, ARF4, SPOCK3, COL6A3, C11orf96, RASL10B, S1PR3, A2M, CENPF, DNAJC9, NPY1R, HAAO, IGDCC3, HMGA2, EMCN, NT5DC2, NRXN1, AP2S1, EMP2, CSRP1, RHOJ, SYNCRIP, IMPDH2, SMC2, TMSB10, CLMP, STING1, TBC1D1, DLK1, NICOL1, B3GLCT, H2AX, RPS19, TLE5, RPS9, NEFM, RARG, CSRNP3, SELENOW, HNRNPD, GPR161, TLE1, MCM5, TBX3, H2AZ1, RPL4, RPL28, GAS2, CLDN11, ACTG2, MGP, EPHA3, PTPRG, NME4, RPS13, ARID5B, PLCL1, PDZRN4, ZIC2, TBL1XR1, PDE5A, CDH11, EEF1B2, MAD2L1, GNB4, RPS15, CSRP2, THY1, PBX3, TWIST1, TGFB2, FILIP1, RPS24, RPL21, TCAF1, CAMLG, GLT8D2, SNCG, SMARCA1, PTMA, BEX1, CCN1, SESN3, POLR1H, SPARCL1, INKA1, ENPP2, BMP5, TUBA1B, NUCLEOLIN, ELN, GPX7, CDC42EP5, PNRC1
